Paper: PMC13597125
Gene lists read by software from the paper's tables and supplementary files (Rummagene). Names were converted to human gene symbols, whatever the organism studied; row order is not kept.

Column: v1.xml-Table_1-Cytokine
Genes (7): CCL2, IL10, IL13, IL17A, IL2, IL4, IL6
